Paper: PMC11427814
Source: Rummagene, which extracts columns of genes from supplementary tables. Genes are given as human symbols even where the study used another organism, and not in the table's order.

Column: IBRA-10-323.nxml-Table_1-Gene
Genes (31): ADAR AIM2 CASP1 CASP10 CASP2 CASP3 CASP4 CASP5 CASP6 CASP7 CASP8 CDK1 DNM1L FADD GSDMD GSDME IFNG MAPK1 MAPK3 MEFV NFS1 NINJ1 NLRC4 NLRP1 NLRP3 NLRP9 PYCARD RIPK1 RIPK3 TNF ZBP1

Column: IBRA-10-323.nxml-Table_2-Gene_name
Genes (24): ADAR AIM2 CASP1 CASP10 CASP12 CASP2 CASP4 CASP5 CASP6 CASP7 CASP8 DNM1L FADD GSDME IFNG MAPK3 MEFV NFS1 NINJ1 NLRP3 PYCARD RIPK1 RIPK3 TNF

Column: IBRA-10-323.nxml-Table_3-Gene_name
Genes (13): CLIC1 IFITM1 IFITM2 IFITM3 IL4R MYD88 PECAM1 STAT3 STOM TNFRSF10B TNFRSF1A TNFRSF1B TUBB6

Column: IBRA-10-323.nxml-Table_4-Variable; IBRA-10-323.nxml-Table_5-Gene
Genes (5): CLIC1 IL4R STAT3 TNFRSF10B TNFRSF1B
